Paper: PMC6825748
Gene lists read by software from the paper's tables and supplementary files (Rummagene). Names were converted to human gene symbols, whatever the organism studied; row order is not kept.

Column: peerj-07-7946-s002.xlsx-Sheet1-GS; peerj-07-7946-s004.xlsx-Sheet1-GS; peerj-07-7946-s004.xlsx-Sheet2-GS
Caption: expression of HSP90 (defined as Pearson’s correlation coefficient ≥ 0. 4, as shown in **Data S1**)  A total of 85 genes screened from the TCGA dataset which were positively correlated with the expression of HSP90.Pearson’s correlation coefficient ≥ 0.4, P < 0.0001  Click here for additional data file
Genes (86): EXD2, AP4S1, MED6, PSMA3, SNAPC1, TDP1, EIF5, ALKBH1, TMED10, G2E3, CINP, PAPOLA, EIF2S1, ARF6, PPP4R3A, POLE2, MTHFD1, YY1, EXOC5, ISCA2, STYX, VTI1B, WDHD1, HSP90AA1, ERO1A, GLRX5, SRP54, FCF1, MARK3, PLEK2, KLC1, RTRAF, DDX24, PALS1, PSMA6, HNRNPC, SUPT16H, SNW1, UBR7, RCOR1, EIF2B2, RBM25, GPHN, DNAJA1, PARP2, ERH, APEX1, PPP2R5E, FKBP3, TRMT5, COQ6, L2HGDH, DLGAP5, SCFD1, KIAA0586, ZC3H14, SNX6, SETD3, AHSA1, BAZ1A, VRK1, DLST, NGDN, RPL36AL, GMFB, CDKN3, CALM1, PNP, BRMS1L, BAG5, ZNF410, GNPNAT1, CDCA4, TTC5, PRMT5, NAA30, RDH11, FNTB, MNAT1, TMX1, WDR89, PSMC1, TTLL5, PSMC6, FUT8, CPSF2
